Gene lists read by software from the paper's tables and supplementary files (Rummagene). Names were converted to human gene symbols, whatever the organism studied; row order is not kept.

Genes (5): ATP2C1 ATP9B ATP13A5 ATP2B3 ATP11A
Column: pone.0121253.pdf-1-Gene

Paper: PMC4383578
